Paper: PMC3161141
Gene lists read by software from the paper's tables and supplementary files (Rummagene). Names were converted to human gene symbols, whatever the organism studied; row order is not kept.

Column: v1.xml-Table_1-Gene_Symbol
Genes (51): LYZ, TPM2, RSPRY1, MT1A, CADM4, FEZ1, MARCKSL1, PLA2R1, OSR1, CBX6, AFF2, FOS, GADD45A, IL17B, ETS1, C1R, APOE, ITM2A, FST, DPYSL3, TIPARP, MARCKS, HNMT, HLA-DQA1, TMEM160, PCSK5, KCNMA1, GALNT18, NAV3, AIF1, KCNB2, FBLN1, ACAN, SMTN, CLK1, SERPINE2, MMP23B, SCN5A, CNMD, TRAF3IP3, MYH9, TSC22D1, NRIP1, MAP7D1, SCIN, HLA-DQB1, PLA2G7, ARPC1B, EGR1, PCDH17, IGF2BP2
